Paper: PMC8634435
Source: Rummagene, which extracts columns of genes from supplementary tables. Genes are given as human symbols even where the study used another organism, and not in the table's order.

Column: Data_Sheet_1.docx-0-Gene
Caption: panel containing 21 genes (previously associated with the development of arrhythmogenic cardiomyopathy) was applied (**Supplementary Material**)  Click here for additional data file
Genes (7): TMEM43 PKP2 DES DSG2 FLNC DSP LMNA
